Gene lists read by software from the paper's tables and supplementary files (Rummagene). Names were converted to human gene symbols, whatever the organism studied; row order is not kept.

Genes (132): ABTB1, ADAM19, ADGRE1, ADGRE2, ADGRE3, AIF1, AKAP17A, BATF2, BRCA1, BTK, C3AR1, C5AR2, CARD6, CCDC167, CD200R1, CD244, CD300LF, CEACAM4, CLEC4A, CLEC9A, CNR2, COTL1, CR1, CSF2RB, CXCL1, CXCL6, CXCR1, CXCR2, DOCK8, DOK3, DPEP2, FAM110B, FCGR3A, FCGR3B, FES, FFAR2, FGL2, FPR2, FRAT1, GAPT, GDPD5, GP1BA, GP9, GPR82, H3C10, HCK, HDAC7, IFI30, IFIT3, IFITM2, IGSF6, IKZF2, IL1R2, IL34, ITM2A, JAML, KAZN, LAT, LILRA2, LILRA5, LILRA6, LILRB2, LILRB3, LRRC25, LY96, LYL1, MADCAM1, MCOLN1, MEFV, MMP25, MS4A6A, MSL1, MX2, MYB, MYCT1, NAIP, NAMPT, NCAPH, NCF1, NLRC4, NMT2, NUSAP1, OSCAR, P2RY13, PEAK3, PF4V1, PIK3R6, PILRA, PITPNM3, PLEKHO2, PLXNC1, POLM, PPM1F, PPP1R18, PPT1, RENBP, RGS1, RGS13, RGS18, RIPOR2, RNF149, RUBCNL, S100Z, SEMA7A, SIGLEC10, SIGLEC14, SIGLEC9, SIRPB2, SLFN12L, SOX4, SWAP70, TBXAS1, TLR4, TLR6, TLR8, TNFRSF10C, TNFRSF4, TNFRSF9, TNFSF13B, TOX, TPX2, TRAT1, TYMP, UBE2C, VASP, VENTX, VNN2, WAS, WDFY4, XPO6, ZNF467, ZNF726
Column: mmc2.xlsx-Supplementary_Table_1-Unnamed_1
Caption: Multimedia component 2

Genes (109): ADAP2, ADGRE1, ADGRE2, AIF1, BATF2, BRCA1, C1QA, C1QB, C1QC, C3AR1, CARD6, CD163, CD180, CD1A, CD1D, CD300LF, CD4, CD40, CD68, CD74, CD86, CLEC4A, CLEC6A, CLIC2, CMKLR1, COTL1, CPVL, CSF1R, CXCL10, DOCK8, DOK3, FAM110B, FCGR3A, FES, FGD2, FGL2, GIMAP1-GIMAP5, GIMAP6, GIMAP7, HAVCR2, HCK, HLA-DMA, HLA-DMB, HLA-DOA, HLA-DPA1, HLA-DPB1, HLA-DQA1, HLA-DQB1, HLA-DRA, HLA-DRB1, HLA-DRB5, HMOX1, IFI27, IFI30, IFIT3, IL10, IRF5, JAML, LILRA1, LILRA2, LILRA5, LILRA6, LILRB1, LILRB2, LILRB3, LILRB4, LIPA, LRRC25, LY86, LYL1, MCOLN1, MEFV, MPEG1, MS4A6A, MS4A7, NAIP, NCF1, NLRC4, OSCAR, P2RY13, PILRA, PLA2G7, PLEKHO2, PLXNC1, PPM1F, PPT1, PRR5, RENBP, S100Z, SCIMP, SH3TC1, SIGLEC10, SIGLEC14, SIGLEC9, SIRPB2, SOX4, SPIC, STAB1, SWAP70, TBXAS1, TFEC, TLR4, TLR8, TNFSF13B, TYMP, VASP, VCAN, VENTX, WAS
Column: mmc2.xlsx-Supplementary_Table_1-Unnamed_5
Caption: Multimedia component 2

Genes (146): ANXA2R, APBA2, APOBEC3H, AURKB, BATF, BCL11B, BFSP2, BIRC3, BIRC5, CCDC167, CCL5, CCR4, CCR6, CCR7, CCR8, CCR9, CD160, CD2, CD247, CD27, CD28, CD3D, CD3E, CD3G, CD4, CD40LG, CD5, CD6, CD7, CD70, CD8A, CD8B, CD8B2, CD96, CEP128, CEP55, CHMP7, CLEC2D, CMKLR1, CTLA4, CXCR3, CXCR6, DENND2D, DGKA, DLGAP5, EOMES, F2R, FASLG, FCRL3, FCRL6, FOXP3, GDPD5, GIMAP1-GIMAP5, GIMAP6, GIMAP7, GPR171, GPR18, GRAP, GRAP2, GZMA, GZMK, GZMM, HAPLN3, ICOS, IFI27, IKZF2, IKZF3, IL24, IL2RB, IL7R, ITK, ITM2A, KANK3, KCNA3, KIF20A, KIR3DL1, KLRC1, KLRC4, KLRD1, KLRG1, KLRK1, LAG3, LAT, LAX1, LCK, LDLRAP1, LEF1, MELK, MYBL1, NCAPH, NCOR2, NMT2, NOS3, NTN4, NUSAP1, OXNAD1, PATL2, PDCD1, PDE2A, PIK3IP1, PLCG1, PLK1, PRF1, PRKCH, PRR5, PVRIG, PYHIN1, RASGRP1, RGS1, RMI2, SAMD3, SATB1, SCML4, SH2D1A, SH2D2A, SIRPG, SIT1, SLA2, SLAMF1, SLFN12L, SLFN5, SSTR3, STMN1, TBX21, TCF7, THEMIS, TIGIT, TMIGD2, TNFRSF25, TNFRSF4, TNFRSF9, TNIP3, TOX, TPX2, TRAF1, TRAT1, TXK, TYMS, UBASH3A, UBE2C, UHRF1, ZAP70, ZNF600, ZNF80, ZNF831, ZWINT
Column: mmc2.xlsx-Supplementary_Table_1-Unnamed_9
Caption: Multimedia component 2

Genes (116): ADAM19, ADAP2, AIF1, BCL7A, BLNK, BRCA1, BTLA, CARD11, CARD6, CD163, CD180, CD1A, CD1B, CD1C, CD1D, CD1E, CD300LF, CD38, CD4, CD68, CD74, CD86, CEP128, CIB2, CLEC10A, CLEC4A, CLEC4C, CLEC6A, CLEC9A, CLIC2, CMKLR1, COTL1, CPVL, CTSV, CXCR3, DERL3, DOCK8, DPPA4, FES, FGD2, FGL2, FLT3, GPR33, HAVCR2, HCK, HLA-DMA, HLA-DMB, HLA-DOA, HLA-DPA1, HLA-DPB1, HLA-DQA1, HLA-DQB1, HLA-DRA, HLA-DRB1, HLA-DRB5, HMHB1, HTR3A, IFI30, IFNLR1, IRF5, IRF8, JAML, LILRA4, LILRB4, LIPA, LRRC25, LY86, MPEG1, MS4A6A, MYB, MZB1, NAIP, NIBAN3, NLRC4, OFD1, OSCAR, P2RY6, P3H2, PLA2G2D, PLA2G7, PLEKHO2, PNOC, PPM1F, PPT1, PTCRA, RUBCNL, S100Z, SCIMP, SEL1L3, SH3TC1, SIGLEC14, SIGLEC9, SIRPB2, SIT1, SLA2, SOX4, SPIB, SPRED2, STAB1, STMN1, TBXAS1, TCL1A, TFEC, TIFAB, TLR4, TLR8, TMIGD2, TNFRSF17, TNFSF13B, TTC24, TYMP, UHRF1, VCAN, VENTX, WDFY4, XCR1
Column: mmc2.xlsx-Supplementary_Table_1-Unnamed_17
Caption: Multimedia component 2

Genes (84): ANXA2R, APOBEC3H, CCL25, CCL5, CD160, CD2, CD247, CD38, CD3E, CD7, CD96, CNR2, CXCR3, DENND2D, DLL1, DNA2, EOMES, ERCC6L, F2R, FASLG, FCRL3, FCRL6, GIMAP1-GIMAP5, GIMAP6, GIMAP7, GPR18, GPR82, GZMA, GZMK, GZMM, HAVCR2, IKZF2, IL2RB, IL7R, ITK, ITM2A, KANK3, KIF20A, KIR2DL4, KLRC1, KLRC3, KLRC4, KLRD1, KLRF1, KLRK1, LAT, LAX1, LCK, LDLRAP1, NCR1, NMT2, PEAK1, PLCG1, PLK2, PRF1, PRKCH, PVRIG, PYHIN1, SAMD3, SATB1, SCML4, SH2D1A, SH2D2A, SLA2, SLFN12L, SLFN5, SPRED2, TBX21, TCF7, TMIGD2, TNFRSF4, TNFRSF9, TNFSF11, TOX, TPX2, TTC24, TXK, TYMS, UBE2C, XCL1, ZAP70, ZNF600, ZNF726, ZNF831
Column: mmc2.xlsx-Supplementary_Table_1-Unnamed_21
Caption: Multimedia component 2

Genes (73): ADORA3, AICDA, ALPL, APOBEC3H, BATF3, CCL20, CCL4, CCL5, CD160, CD69, CD8A, CLIC3, CR1, CTSW, CXCL12, DLL1, ECSCR, FASLG, FCGR3B, FCRL6, FGFBP2, GNG10, GNLY, GZMA, GZMB, GZMH, H1-2, HDC, HRH2, IKBIP, IL12RB2, IL6, ITGAD, KIR3DL2, KLRB1, KLRC2, KLRC4, KLRD1, KLRF1, KLRK1, LAG3, LIM2, MATK, MS4A14, MS4A6A, MYBL1, NAIP, NKG7, NRBF2, PDCD1, PF4V1, PLEKHG1, PRF1, PTGDR, PYHIN1, RGS18, S1PR5, SAMD3, SCARF1, SH2D1B, SH2D2A, SIRPB2, TBX21, TIGD3, TIGIT, TIMD4, TLR10, TLR6, TLR9, TNFSF14, VMO1, XCL1, ZNF658
Column: mmc3.xlsx-Supplementary_Table_2-Unnamed_1
Caption: Multimedia component 3

Genes (13): ALOX15, CLEC4C, CNTNAP3, HDC, HRH4, IFIT1, IFIT2, IFIT3, LAIR2, NR5A1, SIGLEC1, TNFAIP6, UTS2
Column: mmc3.xlsx-Supplementary_Table_2-Unnamed_5
Caption: Multimedia component 3

Genes (9): CCL23, CD300LD, ECSCR, GCNT4, IFIT1, IFIT2, IFIT3, LGALS2, ZNF860
Column: mmc3.xlsx-Supplementary_Table_2-Unnamed_9
Caption: Multimedia component 3

Genes (6): ALOX15, FCER1A, IDO1, PRSS33, PTGDR2, SIGLEC8
Column: mmc3.xlsx-Supplementary_Table_2-Unnamed_17
Caption: Multimedia component 3

Paper: PMC9847338
